Paper: PMC11403688
Source: Rummagene, which extracts columns of genes from supplementary tables. Genes are given as human symbols even where the study used another organism, and not in the table's order.

Column: sj-pdf-1-bbi-10.1177_11779322241271535.pdf-2-Unnamed_0
Genes (17): ARHGAP11A, CDC6, CLEC18A, CLEC18B, CPPED1, CPQ, DHRS4, HJURP, JPH3, LRRC61, PABPC3, POC1A, RAB36, RPL13A, RRM2, TUBB2B, WAPL

Column: sj-pdf-1-bbi-10.1177_11779322241271535.pdf-3-Unnamed_0
Genes (10): AURKA, EIF3L, GTF2IRD2, KIF20A, POM121C, RPL7A, S100A11, SGO1, SNAP91, TCAF2
